Paper: PMC10070566
Source: Rummagene, which extracts columns of genes from supplementary tables. Genes are given as human symbols even where the study used another organism, and not in the table's order.

Column: v1.xml-Table_2-HGNC_ID; v1.xml-Table_2-Approved_Gene_Symbol
Genes (75): SF3B2, POLR2F, PRPF8, TAF13, CDK7, GTF2F1, ZRSR2, SNRNP200, TAF12, CMTR2, GTF2H5, TAF3, SF3B5, TAF10, GTF2A2, POLR2C, SF3B6, RNGTT, U2AF2, TXNL4A, SF3A3, CSTF2, CMTR1, GTF2F2, LSM4, GTF2A1, SNRPD2, TAF11, RBBP6, PRPF31, PRPF3, POLR2I, ERCC2, SNRNP40, SNRNP70, SNRPE, ZMAT5, CSTF3, BRSK1, SF3B4, CPSF7, SART1, TAF2, SNRPC, RNPC3, TAF9, RNMT, TAF5, SNRNP25, POLR2G, POLR2L, POLR2E, SF1, LSM3, PRPF4, TAF1, SNRNP35, SNRNP48, U2AF1, ZCRB1, EFTUD2, PHF5A, CSTF1, PRPF6, SF3A2, GTF2H2, CCNH, SNRPD1, POLR2B, LSM2, TBP, POLR2J, TAF7, MNAT1, SF3B3
